Paper: PMC7332832
Source: Rummagene, which extracts columns of genes from supplementary tables. Genes are given as human symbols even where the study used another organism, and not in the table's order.

Column: fphys-11-00707.nxml--Unnamed_0
Caption: can be classified, including OPN1, OPN3, OPN4, OPN5, and retinal G-protein coupled receptors (RGR; **Table 1**)  Summary of the candidates for deep brain photoreceptionFamilyOPN1OPN3OPN4OPN5RGR
Genes (5): OPN3, OPHN1, OPN4, RGR, OPN5
